Paper: PMC3999094
Gene lists read by software from the paper's tables and supplementary files (Rummagene). Names were converted to human gene symbols, whatever the organism studied; row order is not kept.

Column: pone.0095080.s003.xlsx-Sheet1-Genes
Caption: patients with SNP 6.0 Array analysis detected 1286 SNPs (516 genes) with r≥0.4 (p-values<0.01) (**Figure S3**)  Correlation analysis of SNPs and 6-TGN risk ratios in IBD patients. Criteria: r≥0.4, p-values<0.01.(XLSX)  Click here for additional data file
Genes (474): AATF, ABLIM1, ABTB3, ACACB, ACAP2, ACAT1, ADARB2, ADCY2, ADD2, ADGRA3, ADGRB3, ADGRF1, ADK, AGAP1, AGGF1, AIG1, AKAP12, ALDH3A1, ALDH3A2, ALK, ALKBH8, ANKRD20A1, ANKS1B, ANO6, ANTXR1, AP1AR, ARHGAP22, ARHGEF10, ARHGEF28, ARK2C, ARL1, ASTN2, ATG16L1, ATP1B4, ATP6V1A, ATP8A2, ATXN1, AUTS2, AWAT2, BACH2, BCAS1, BCKDHB, BLOC1S5, BNC2, BRD10, BTBD3, C2CD2, C2CD3, CAB39, CACNA1E, CACNA2D2, CACNB4, CADM3, CALN1, CAMK1D, CAMK2G, CCDC88C, CCNJL, CDH11, CDH12, CDH13, CDH18, CDH4, CEMIP, CENPQ, CEP128, CGN, CHD7, CHN2, CHST11, CHST8, CHST9, CIMAP3, CISH, CLCA1, CLEC16A, CLNK, CMIP, CNDP2, CNTLN, CNTN4, CNTN6, CNTNAP4, CNTNAP5, COL4A4, CPLX2, CPPED1, CRHR2, CRTAC1, CSMD1, CSMD2, CTNNA3, CUL5, CYBRD1, CYYR1, DAAM2, DAB1, DCAF1, DCC, DCLRE1B, DCP1A, DDR2, DDX4, DENND2B, DENND3, DGKB, DIAPH2, DLC1, DMD, DMP1, DMRT1, DNAJB9, DOCK2, DOCK3, DPP4, DPP6, DSCAML1, DYNC2H1, DYRK2, ECT2L, EIF2B3, ELK3, ELMO1, ELP3, EPAS1, EPB41L4A, EPC2, ESR1, EYA4, FAM107B, FAM81A, FER1L6, FGF3, FILIP1, FKBP1A, FLNA, FLVCR1, FMN2, FOXN3, FRMD4A, FRMD4B, FRMD6, FRMPD2, FRMPD4, FRY, FSTL4, GABBR2, GABRA3, GABRG3, GAP43, GAS7, GGTLC1, GKAP1, GLB1, GLIS1, GLP1R, GNG7, GPRASP3, GPRC5A, GRIA3, GRIK4, GRIN2A, HAUS6, HECA, HEMK1, HERC4, HFE, HHIP, HIF1AN, HIPK1, HLCS, HLF, HOMER1, HPSE2, HS3ST4, IGDCC3, IGF2BP3, IL1R2, IL36R, IMPA2, INPP4B, IQCH, IRF2, ITK, ITPR1, ITPR2, JAK1, KCNAB1, KCNB1, KCNH1, KCNIP4, KCNN3, KIAA1217, KIF17, KIF25, KIF26B, KIF27, KIRREL1, KIRREL3, KL, KLHL1, KLHL36, KMO, KSR2, KYAT3, KYNU, LANCL2, LARGE1, LDB2, LDLRAD4, LGI1, LHFPL2, LHFPL6, LINGO2, LRP1B, LRP2, LRRC41, LRRC49, LRRC4C, MACROD2, MAGI1, MAGI2, MAGI3, MALRD1, MAML2, MAML3, MAP2K5, MAP3K20, MAPK8, MAPKAPK3, MAPRE2, MBD3, MCTP2, METTL14, MGMT, MIS18A, MMUT, MNAT1, MOCS1, MPP7, MREG, MTHFD2L, MTHFS, MUC16, MVB12B, MYH9, MYO15A, MYO1E, NAALADL2, NALF1, NAV2, NBEA, NBPF10, NCAM1, NCAM2, NDST4, NDUFS2, NEBL, NEGR1, NELL1, NEU3, NHEJ1, NIBAN1, NIN, NPAT, NR5A2, NRG1, NRG3, NRXN3, NSDHL, NTM, ODAD2, OPA3, OPCML, OR51B2, OSTN, P4HA3, PACRG, PAK3, PAK5, PALLD, PARN, PATJ, PCDH11X, PCSK2, PCSK7, PDE10A, PDE1A, PDE1C, PDZD2, PEBP4, PELI2, PES1, PFKFB3, PFKP, PGM2L1, PHACTR1, PHACTR3, PHAX, PID1, PIK3C2G, PKN2, PLAC1, PLPP3, PLXNA4, PNKD, POGK, POLE4, POT1, PPARGC1B, PPME1, PPP2R2B, PPP6R3, PRDM16, PRICKLE2, PRKCE, PRKCH, PRKD1, PRKDC, PRKN, PROSER2, PRR27, PSG4, PSMD13, PTCH2, PTER, PTPN14, PTPN5, PTPRD, PTPRG, PTPRT, PXYLP1, RAD54L, RAD54L2, RASGRF2, RBFOX1, RBMS3, RBPMS, RET, RFX1, RGS6, RGS7, RGS8, RIN2, RMI1, RNF169, RNF220, RNF32, ROBO1, ROBO2, RORA, RORB, RPS6KA1, RPS6KA2, RSPO3, RTN1, RYR2, SAG, SAMD5, SAMSN1, SCAMP1, SCARB1, SCHIP1, SCIN, SDK1, SEC31B, SEMA5A, SERPINA3, SGCZ, SH2D4B, SIDT1, SIN3B, SIPA1L3, SIRT3, SLC1A2, SLC22A23, SLC24A3, SLC25A21, SLC38A9, SLC47A2, SLC6A17, SLC9A9, SLCO2A1, SLCO3A1, SLIT3, SMARCAL1, SMIM23, SNAP25, SNCA, SNTG2, SORBS1, SORBS2, SORCS2, SORD, SOX5, SPATA45, SPIRE1, SPSB1, SRGAP1, ST3GAL1, ST8SIA2, STARD13, STAT1, STK32B, STK39, SUSD4, SYCP2L, SYK, TACR1, TAFA5, TBC1D2, TBC1D7, TDG, TEAD4, TENM4, TFB2M, TFCP2L1, THSD4, THSD7B, TIAM1, TIAM2, TIMM17A, TIPE1, TKT, TKTL1, TMCO1, TMEM108, TMEM132D, TMEM163, TMEM229B, TMPRSS4, TMTC1, TNFRSF10C, TNN, TNR, TOX, TOX2, TPST2, TRAM2, TSHR, TSHZ2, TSPAN8, TTC27, UBR2, UNC13C, UNC5C, URGCP, UST, UTP20, VAX2, VCL, VGLL4, VPS53, VRK3, VTI1A, WDR59, WDR62, WDR72, WNK2, WWOX, XKR4, XPNPEP2, XRRA1, XXYLT1, XYLT1, ZC3H13, ZDHHC14, ZMIZ1, ZNF423, ZNF496, ZNF503, ZNF644, ZNF792, ZNF816
